Gene lists read by software from the paper's tables and supplementary files (Rummagene). Names were converted to human gene symbols, whatever the organism studied; row order is not kept.

Genes (14): UGT1A1, UGT1A6, UGT1A9, UGT2B15, CYP2B6, CYP2C19, CYP2D6, UGT2B7, CYP3A4, UGT1A4, CYP1A2, CYP2C9, CYP2E1, CYP2C8
Column: v1.xml-Table_1-Unnamed_0

Paper: PMC6309961
